Paper: PMC6631625
Gene lists read by software from the paper's tables and supplementary files (Rummagene). Names were converted to human gene symbols, whatever the organism studied; row order is not kept.

Column: proteomes-07-00020.nxml--Gene_Name
Caption: were more abundant in PV patient samples and eight proteins were less abundant (see **Table 2**)  Significantly changed proteins from the t-test analysis at 5% FDR along with their concentrations and fractions of total protein in patient and control samplesTFRCHPSESERPINE1ANGHIST1H4ACAMPNOTCH3LYZHIST2H3PS2SELLLTFVCLMMRN1B2MNID2APPSRGNGP5RBP4LBPTGFBICFPLGALS3BPITIH3AMBPPF4C7C1QAHRGPGLYRP2CLUAPOA1APOA2APODFBLN1GPLD1PRDX6PRH1
Genes (31): ACTB ACTG2 ACTN1 AHSG ALB ANXA1 APOA1 APOA2 APOB APP CD14 CD5L COL12A1 COL18A1 COL6A1 COL6A3 FN1 GAPDH GP9 H2BC3 H4C1 HSPA5 ITGA2B ITGB3 LGALS3BP PDGFD RHOA TGFB1 TUBA4A TUBB TUBB1

Column: proteomes-07-00020.nxml--Gene
Genes (38): AMBP ANG APOA1 APOA2 APOD APP B2M C1QA C7 CAMP CFP CLU FBLN1 GP5 GPLD1 H3-7 H4C1 HPSE HRG ITIH3 LBP LGALS3BP LTF LYZ MMRN1 NID2 NOTCH3 PF4 PGLYRP2 PRDX6 PRH1 RBP4 SELL SERPINE1 SRGN TFRC TGFBI VCL
